Gene lists read by software from the paper's tables and supplementary files (Rummagene). Names were converted to human gene symbols, whatever the organism studied; row order is not kept.

Genes (24): IL17A, ISG15, TAP1, IFIT1B, GBP1, IFIT2, OASL, IFI44, IFI44L, STAT1, IFITM3, CFB, IRF1, IFIT1, DDX60, DTX3L, OAS2, STAT2, GBP2, IFIT5, IFITM1, OAS3, IFI35, RSAD2
Column: srep10651.pdf-1-Gene_name

Genes (32): CXCL10, MX1, IFIT1B, IFIH1, TRIM22, IFI44L, TAP1, MYD88, IFIT2, GBP1, OASL, IFITM1, GBP2, RIGI, IFIT5, BST2, IFIT1, TRIM5, IFI35, IFI44, CFB, STAT2, TLR3, OAS1, IFITM3, OAS2, IRF1, ISG15, OAS3, IRF7, STAT1, IL17A
Column: srep10651.pdf-1-Protein_name

Paper: PMC4445041
